Gene lists read by software from the paper's tables and supplementary files (Rummagene). Names were converted to human gene symbols, whatever the organism studied; row order is not kept.

Genes (8): CXCL10, CXCL11, GBP1, GBP5, IFITM1, PARP14, PARP9, SAMD9L
Column: genes-16-01342.nxml-Table_2-Gene

Paper: PMC12652888
